Paper: PMC8012691
Source: Rummagene, which extracts columns of genes from supplementary tables. Genes are given as human symbols even where the study used another organism, and not in the table's order.

Column: fgene-12-619196.nxml--Upstream_regulator
Caption: beta-estradiol was among the top five upstream regulators in the F1G, F5G, and F5I (**Table 1**)  Upstream Regulators Top five upstream regulators generated through Ingenuity® Pathway Analysis (Qiagen, Valencia, CA) between low egg producing hens and high egg producing hens for each follicle cell type (RPKM > 0.2, P < 0.05, | fold change| > 1.5)F1 granulosaTP53Beta-estradiolDexamethasoneERBB2GATA1F5 granulosaESR1E2F4CDKN1AMITFF5 theca internaTGFB1TNFIFNGSmall white folliclesSRFSP1DLL4
Genes (13): DLL4, ERBB2, GATA1, TNF, TP53, SP1, ESR1, SRF, CDKN1A, TGFB1, IFNG, MITF, E2F4
